Gene lists read by software from the paper's tables and supplementary files (Rummagene). Names were converted to human gene symbols, whatever the organism studied; row order is not kept.

Genes (63): OCRL, FBP1, PCDH15, FAM111B, LIPA, BTD, SLC3A1, AIRE, GALNT3, ETFDH, BCHE, SYNE4, GJB2, HSD17B4, F2, ABCA12, DOK7, POLG, DNAAF19, SHANK1, G6PD, ABCA4, GNE, CYP1B1, TYR, UGT1A1, HEXA, DPYD, C6, DGUOK, ACADSB, HBA2, CACNB4, SBDS, USP7, LAMA2, SLC22A5, ACADM, HCFC1, BCS1L, AGL, EYS, CYP21A2, SGSH, SLC4A1, ABCC8, CAPN3, BCKDHA, HFE, TMPRSS3, CNGA3, IFIH1, TP63, PCCA, CFTR, SERPINA1, FANCA, HBB, SLC26A4, NPHS1, F7, MEFV, GALT
Column: 41591_2026_4598_MOESM4_ESM.xlsx-S5-Small_Variants_List-Supplementary_Table_5_List_of_small_variants_identified_within_the_rWGS_cohort

Genes (10): UGT1A1, CYP3A5, CYP2B6, CYP2D6, CYP2C9, NUDT15, DPYD, CYP2C19, TPMT, F5
Column: 41591_2026_4598_MOESM4_ESM.xlsx-S7-Pharmagogenomic_Variants-Supplementary_Table_7_List_pharmacogenomic_variants_identified_within_rWGS_cohort

Genes (658): FANCG, KCNQ1, RPS7, ETFB, VKORC1, MMUT, TECTA, RPS15A, KCNJ2, STAT3, STK11, NADK2, MYO7A, TTC7A, IDS, GBA1, IL10RB, HSD17B10, ESPN, ALDH5A1, JUP, COL13A1, NCF1, CARD11, PROS1, SCNN1A, CLRN1, PHKG2, DUOX2, RSPH1, RPL27, HBG2, COLQ, FAH, CFAP298, UCP2, EDN3, RPL18, TSHB, CIB2, MLYCD, CA5A, COQ6, PCSK9, CLCN7, FANCC, CYP11B1, POU4F3, CD3D, IYD, SMAD4, AGXT, COL4A3, ARG1, NAGS, LAMP2, GJB2, CYP17A1, G6PC3, DNAAF3, POU3F4, NKX2-6, BCKDHA, ALDOB, SLC18A2, HLCS, TSHR, GPD1L, CPT1A, FUCA1, LMBRD1, MRAP, F2, COQ4, RPL35, LYST, PROP1, RPS27, DGAT1, MC2R, ABCC9, F13A1, NOTCH2, DKC1, AUH, DNAAF4, KCNA5, SERPINC1, HAMP, SLC37A4, CLCNKB, PLPBP, GCDH, PGM3, FBP1, MYH9, CIITA, PLAU, NPC1, HBA2, TG, TCAP, VAMP1, PHKA2, HGF, HMGCL, GATA1, HSD11B2, COL4A5, HFE, KCNK3, PDHX, RSPH4A, GALE, PTEN, F9, ADK, STIM1, CYBA, PKP2, SRY, PCDH15, MPI, SLC25A1, HYDIN, ABCC8, CDC73, RPL5, DNAAF19, SLC39A8, SCN1B, CTPS1, HMGCS2, SOX10, LIG4, SI, ACADSB, MOCS2, CSF3R, SLC19A3, PDX1, TMEM43, TGFBR1, TAT, DNAL1, PTPN11, HBB, ARPC1B, RPS19, ESRRB, ABCD4, GPSM2, PHEX, DSG2, GYS2, CD79A, OTC, TGFB3, PALB2, ETFA, SLC6A8, TRIOBP, CCNO, FANCF, PIK3R1, SLC25A20, RAB27A, PRPS1, DOCK8, SMAD3, ITK, GLRB, SLC16A1, COQ8A, ACADVL, MYO9A, BRIP1, ERCC4, ARSB, KCNT1, AQP2, RYR1, GLUD1, GALT, SLITRK6, NPC2, PCBD1, FLAD1, VCL, SNAI2, PROC, SNAP25, SCNN1G, IL2RG, ADGRV1, GIPC3, ADA, BTD, CORO1A, FOXE1, TTPA, SH2D1A, CHRND, CHRNE, USH1C, MTHFR, TPO, NR0B1, FOLR1, PREPL, TFR2, MVK, ATP6V0A4, F13B, GP6, RIT1, NEXN, ASS1, PRKAG2, CD3G, CCDC39, HESX1, DMD, GALK1, CLPP, SCN4B, CPT2, NNT, CD79B, RBM20, KCNJ10, NR5A1, XIAP, GH1, ACVRL1, MTTP, FANCE, PRF1, GJB6, SLC2A1, KCNQ4, NBEAL2, RYR2, C6, TMPRSS3, RPS28, ACTA2, SRP54, DNAAF5, GATM, SCN2A, ASL, PTPRQ, ODAD3, GATA3, GOT2, ACAD8, ANK2, ABCC6, HRAS, PSAT1, GAA, NCF2, P2RY12, PAH, STXBP2, MCCC2, RAB23, C5, SLC6A5, UNC13D, ACAT1, MDH1, OTOG, MYH11, CASQ2, PCCA, DRC4, SLC52A3, MMAA, MEFV, SMPX, CFP, BCKDHB, HPS4, ALB, RFX5, HADH, GSS, SLC25A15, NFKB2, ITGB2, ATP7B, OTOGL, TBC1D24, DDC, DBT, OTOF, RFWD3, CCDC40, CD3E, MYO15A, AVPR2, PNP, HADHB, KCNE1, PJVK, MOCS1, DCLRE1C, TGFB2, CFD, GGCX, MARVELD2, GLA, PNPO, INS, EDNRB, CACNA1D, HPD, AGRN, C9, MYBPC3, HSD3B2, FANCB, NR3C2, LIPA, TMIE, CYP11B2, ETHE1, KCNJ11, NHEJ1, WT1, SLC6A19, G6PD, USH2A, RSPH3, CD8A, PTPRC, RASA1, SCN5A, GRXCR1, DNAH5, S1PR2, CPS1, LDLRAP1, MMAB, DNAAF2, ODAD1, FANCA, GP1BB, ORAI1, FANCD2, FOXP3, NKX2-1, ALG14, HOGA1, POR, LARS2, SCN3A, SDHC, ODAD4, RPL15, SPAG1, APOE, TCN2, MMACHC, SLC30A10, IL7R, FOXN1, PCCB, CYP21A2, MAD2L2, TH, GLRA1, CFTR, CSF2RA, DOK7, USH1G, AIP, SLC39A4, ATP6V1B1, GUSB, PGM1, ELANE, DNAI2, ILDR1, DLAT, SLX4, COQ2, RSPH9, COL3A1, LHX4, BTK, KCNJ5, STAR, PIK3CD, GP9, BSND, ABCD1, LDB3, BMPR1A, FERMT3, SMN1, TNFRSF11A, RPS29, FGF3, ABCA4, G6PC1, DRC2, RAG1, JAG1, PAX3, DUOXA2, PHGDH, POU1F1, TP53, TPP1, AK2, SCN4A, ITGA2B, PTF1A, GATA2, F8, PTS, ADAMTS13, SLC26A4, TBX19, BCKDK, COL2A1, ACTC1, BRCA2, ARSA, RPL11, TBX1, CXCR4, DNAAF11, CBLIF, COQ9, STRC, PSPH, CDH23, CISD2, TCOF1, ZMYND10, COL9A1, CBS, MCCC1, OXCT1, THRA, NF1, DSC2, CYP27B1, SLC7A7, TTN, HAX1, SLC22A5, VWF, FAS, CALM2, PDSS2, DSP, C7, MTRR, ODAD2, LRTOMT, ABCG8, DNAH11, SDHB, RPS24, CPOX, MYL2, PYGL, COL1A1, GALNS, ENG, HNF4A, NCF4, ETFDH, SLC19A2, IVD, NEUROG3, F5, SCNN1B, MUSK, CTNS, FBN1, MYH7, DNAI1, ACADM, RPL35A, AMN, SERPING1, CASR, GCK, LCK, IGLL1, HCFC1, POLR1D, ALMS1, RPS10, C3, IL2RB, SLC5A1, DPAGT1, SCN1A, LAMTOR2, HPS1, ACAD9, GCH1, MMADHC, F12, TPRN, UBE2T, SLC52A2, RFXANK, ITGB3, COL11A2, DNAJB13, WHRN, DLD, JAK3, TRDN, CYBB, CDKN2A, HK1, FANCI, CUBN, CHRNB1, MYSM1, HADHA, EYA1, COQ7, HPRT1, MSRB3, COQ8B, LMNA, ALDH7A1, MCIDAS, MCEE, HNF1A, OTOA, PLN, TAFAZZIN, TGFBR2, PDHA1, RET, SLC5A5, EFL1, PKLR, TSC2, CSRP3, WAS, SCN8A, COL11A1, GLDC, IDUA, COL1A2, TCF3, ALPL, SIX1, AMT, ACTN2, PDSS1, GRHPR, CALM1, CYP27A1, HJV, SDHD, TSR2, LHX3, SBDS, KCNH2, TMC1, IL2RA, QDPR, IRAK4, CHRNA1, MAX, CLDN14, RPL26, RPS17, APC, DNMT3B, LRP4, MYO6, RAG2, TPM1, RPS26, RAPSN, TNNC1, RB1, APOB, CACNB2, LDLR, BAG3, GLIS3, MTR, CHAT, SLC46A1, SLC6A3, CACNA1S, ATP7A, SLC25A13, CACNA1C, HBA1, IL10RA, MYL3, NBN, LOXHD1, DNAAF1, STX11, VPS45, CYP11A1, ABCG5, AHCY, CFB, PYGM, ELN, PRKDC, FANCL, F11, PHOX2B, BLNK, RFXAP, TNNT2, CD40LG, SPR, CDKN1C, GALC, SLC2A9, AGL, NLRP3, DRC1, VHL, DES, MEN1, F7, MITF, ZAP70, COL4A4, FGFR3, HPS3, GAMT, MAT1A, BMPR2, SLC18A3, KCNQ2, TNNI3, ACTG1, F10, TSC1, FOXA2, GFPT1, EIF2AK3, OAT, RDX, PAX8, LPL
Column: 41591_2026_4598_MOESM4_ESM.xlsx-S14-NBS_Gene_List-Supplementary_Table_14_Newborn_screening_gene_panel

Genes (522): CLN8, OAT, CD3E, VPS13B, MAT1A, DCLRE1C, DPYD, RS1, FKBP10, GALT, ST3GAL5, ABCA3, PDHA1, F5, HLCS, LPL, EOGT, POC1A, CLN6, BBS10, CHM, EIF2AK3, GBA1, PLOD1, ALDH3A2, MANBA, DNAAF19, HPD, DNAH5, FKTN, CD3D, PIGN, SMPD1, SMARCAL1, DBT, DOLK, SNX10, TSHB, ASS1, VPS11, SUMF1, POLH, AIPL1, L1CAM, PCCB, MLC1, RAB23, ANO5, PEX12, CRB1, CYP17A1, CTSK, PUS1, INVS, OPA3, AGPS, STAR, GJB1, NEB, ACAT1, ABCD1, ALPL, SUCLA2, LHCGR, G6PC1, SLC39A4, MTTP, ZFYVE26, FOXRED1, MTR, CHRNE, RDH12, DCAF17, CHAT, MCOLN1, SLC7A7, ACAD9, MCEE, AMN, EDA, CANT1, NDUFS4, HADHB, AGA, GUCY2D, CYP27B1, SEPSECS, MMADHC, GAMT, ABCA4, ABCA12, SNAP29, COL11A2, TCIRG1, COX15, GNE, RAG2, TRPM6, PEPD, COA7, DGUOK, PRCD, LAMA2, CEP290, CPT1A, ERCC8, CD40LG, ARSL, PEX26, PEX10, LDLRAP1, ARG1, ABCB11, HSD17B4, CTSC, HFE, IL2RG, SLC26A4, MRE11, ITGA6, CASR, NR0B1, BMPER, SLC37A4, AGL, SLC6A8, BCS1L, VWF, HGSNAT, CYBA, QDPR, SYNE4, COX6B1, GALNT3, NR2E3, GHR, DNAI2, CERKL, ETFB, NGLY1, ASNS, GATM, COL4A5, TYMP, SGCA, COL17A1, ACOX1, DNAI1, GORAB, ELP1, BCHE, G6PC3, NPHP1, FANCA, GNS, SLC25A15, PCDH15, NPC2, SLC19A2, HYLS1, GALE, CBS, LRPPRC, CYP11B1, RLBP1, SMN1, HEXB, XPA, HPS1, MOCS1, ATP6V1B1, COQ4, GYS2, LOXHD1, RPE65, HADHA, LCA5, CPT2, TRIM37, ALG6, ATRX, PPT1, CLCNKB, ERCC6, TRHR, BLM, NPHS2, CEP152, CLRN1, PFKM, CTSA, SLC22A5, BBS2, VPS13A, POMGNT1, PC, LMAN1, TSHR, AMH, AMT, PDHB, GP1BA, BCKDHB, LMBRD1, ADGRG1, NDUFAF2, AGXT, CYP11A1, GDF5, GALC, HADH, BBS4, MKS1, FKRP, LAMA3, NDUFA11, EYS, DKC1, MPV17, FRMD4A, FBP1, GUSB, DUOXA2, NAGLU, DYSF, DLL3, GBE1, CNGB3, CFTR, MMACHC, NPHS1, IDS, LIPA, ATP7A, CFAP418, SLC45A2, PTPRC, PEX1, ALDOB, SLC35A3, SLC25A20, RARS2, ARL6, AIRE, F2, ADAMTS2, SLC5A5, FAH, COL27A1, AVPR2, SGCD, TMC1, GJB6, ATP8B1, HMGCL, MTRR, MYO7A, HAX1, SGCG, EMD, MAN2B1, TRMU, TBX19, GHRHR, MMUT, TAT, TG, BSND, USH2A, FUCA1, OTC, TULP1, XPC, CYP1B1, CCDC39, HMGCS2, AAAS, POLG, CD59, FMR1, TSFM, SPR, SCO1, SLC4A1, DLD, ITGB4, CYP19A1, HYAL1, SLC3A1, MMAB, WNT10A, SLC26A2, GSS, NBEAL2, ACADM, CC2D1A, SLC1A4, GP9, ERCC5, GFM1, IGSF1, ETHE1, SLC12A6, ABCC8, PET100, CAPN3, LYST, ETFA, SLC4A11, DUOX2, ACSF3, GAA, GJB2, PLA2G6, VDR, NDUFAF5, RPGRIP1L, AP1S1, GLDC, LAMB3, SGSH, PROP1, GRHPR, CNGA3, PCBD1, PJVK, ODAD3, HBA1, MMAA, PEX2, PTS, ATP7B, HBA2, MCCC1, CLN3, EXOSC3, POU1F1, PAH, EVC2, UBE3A, CCN6, MTHFR, RNASEH2C, BCKDHA, PRPS1, MYO15A, MED17, RAPSN, AIMP1, EVC, GCDH, VPS45, SERPINA1, HBB, ACADS, SLC25A13, BBS12, ERBB3, LHX3, VRK1, LIFR, NAGS, FAM161A, MPL, CTNS, MTM1, PSAP, TMPRSS3, ATM, NDUFS6, RSPH9, SARS2, TH, CYP21A2, CDH23, TFR2, NEU1, ASL, NDUFS7, TGM1, GALK1, HSD3B2, COL4A4, MEFV, AQP2, F9, IYD, OTOF, MCCC2, SLC17A5, WAS, SLC12A3, TTPA, DMD, SGCB, RTEL1, PCCA, HSD3B7, F7, PMM2, PNPO, COX20, KCNJ11, TYRP1, CHRNG, WRN, HPS6, COL4A3, LDLR, VSX2, IDUA, HJV, PEX7, GNPTAB, CYBB, TPO, FH, ALDH7A1, ASPA, PYGM, DDR2, GALNS, F11, MPI, TBCE, GNPTG, SBDS, OCRL, TREX1, SRD5A2, TSEN54, ACADSB, LAMC2, PLAA, CPS1, ROGDI, DHCR24, TK2, EPB42, TPP1, FANCC, SEC23B, SLC34A3, PIP5K1C, USH1C, SACS, PYGL, PKHD1, MECP2, CLN5, GLE1, TRIM32, HGD, PHGDH, IGHMBP2, MESP2, JAK3, RYR1, SURF1, LPAR6, SKIC3, UGT1A1, ARSB, MLYCD, CYP11B2, POR, HPS4, ETFDH, DHDDS, RDH5, COA8, ALMS1, RHAG, DOK7, ACADVL, HPS3, TYR, PEX6, PRICKLE1, AMHR2, BTD, NPC1, SAMHD1, ESCO2, NDUFV1, HEXA, COL7A1, HSD17B3, NDRG1, GLB1, TMEM216, IL7R, EIF2B5, NBN, IVD, BBS1, MFSD8, RAG1, BTK, FOLR1, CIITA, TAFAZZIN, FANCG, DHCR7, SLC26A3, CASQ2, COX10, ITGB3, ADA, PHKB, NTRK1, GLA, VPS53, CDAN1, G6PD, SLC2A2, TECPR2, CYP27A1, ARSA, AKR1D1, HOGA1, ITGA2B
Column: 41591_2026_4598_MOESM4_ESM.xlsx-S15-Carrier_Gene_List-Unnamed_1

Genes (12): UGT1A1, CYP2D6, CYP3A5, VKORC1, CYP2B6, NUDT15, DPYD, TPMT, SLCO1B1, F5, CYP2C9, CYP2C19
Column: 41591_2026_4598_MOESM4_ESM.xlsx-S16-Pharmacogenomic_List-Supplementary_Table_16_Pharmacogenomics_gene_panel

Genes (11): CYP3A5, CYP2D6, NUDT15, SLCO1B1, F5, UGT1A1, VKORC1, TPMT, CYP2C9, CYP2C19, DPYD
Column: 41591_2026_4598_MOESM4_ESM.xlsx-S16-Pharmacogenomic_List-Unnamed_1

Genes (49): COQ4, AMT, LAMB2, PHOX2B, GLB1, CACNA1S, BLTP1, PET100, TSC2, NEU1, ATP8A2, AP3B1, TBC1D24, MAPKAPK5, MMACHC, PKHD1, MECP2, SETD2, ACTG2, NPC2, ATP7B, ITGB2, ACADM, KCNQ1, CAPNS1, ETFA, ATP6AP1, CCNO, MPV17, COL17A1, SFTPA2, NOTCH3, MMAB, MYO5B, TRAPPC12, LPL, UNC80, CPLANE1, RASA1, ABCC8, BTD, UFM1, TTC7A, ASS1, SLC19A3, LIPA, P3H1, ACE, KCNJ1
Column: 41591_2026_4598_MOESM5_ESM.xlsx-Figure_4E-F-Gene

Genes (37): TRAPPC12, PHOX2B, MMAB, ABCC8, KCNJ1, ACE, ACTG2, AP3B1, PET100, SETD2, MYO5B, SFTPA2, COL17A1, LPL, ATP8A2, CCNO, ETFA, UFM1, ATP6AP1, MAPKAPK5, MPV17, TBC1D24, NPC2, P3H1, TSC2, ITGB2, NEU1, NOTCH3, COQ4, LAMB2, ACADM, MMACHC, MECP2, KCNQ1, AMT, ASS1, RASA1
Column: 41591_2026_4598_MOESM5_ESM.xlsx-Figure_5A-B-Gene

Paper: PMC13577892
